Paper: PMC5913606
Gene lists read by software from the paper's tables and supplementary files (Rummagene). Names were converted to human gene symbols, whatever the organism studied; row order is not kept.

Column: dyy012.nxml--Linear_regression_with_cluster-robust_SEs
Caption: were associated with prenatal smoking either through time-point specific EWAS or longitudinally (with p<1×10–7; **Table 3**)  Differential methylation in blood DNA over childhood and adolescence for the offspring of mothers with sustained smoking in pregnancy compared with non-smokersInterceptGeneGFI1AHRRMYO1GCNTNAP2DOCK9CYP1A1WWC3SEMA5BPXT1
Genes (9): CYP1A1, SEMA5B, CNTNAP2, PXT1, AHRR, MYO1G, GFI1, WWC3, DOCK9
